Paper: PMC12025760
Gene lists read by software from the paper's tables and supplementary files (Rummagene). Names were converted to human gene symbols, whatever the organism studied; row order is not kept.

Column: diagnostics-15-00946.nxml-Table_1-Mutation
Genes (5): FOXP3, LRBA, ITCH, CTLA4, AIRE
